Paper: PMC7579403
Gene lists read by software from the paper's tables and supplementary files (Rummagene). Names were converted to human gene symbols, whatever the organism studied; row order is not kept.

Column: Table_2.xlsx-Table_S2-Unnamed_2
Caption: Click here for additional data file
Genes (56): AKAP4, ARX, CBLL2, CPXCR1, CSAG2, CT45A1, CT47A1, CT47B1, CT55, CT83, CTAG1B, CTAG2, DDX53, FAM133A, FATE1, FMR1NB, FTHL17, GAGE1, IL13RA2, LUZP4, MAGEA1, MAGEA10, MAGEA11, MAGEA12, MAGEA2, MAGEA3, MAGEA4, MAGEA6, MAGEA8, MAGEA9, MAGEB1, MAGEB2, MAGEB3, MAGEB4, MAGEB5, MAGEB6, MAGEC1, MAGEC2, MAGEC3, NXF2, PAGE3, PASD1, PLAC1, RHOXF2, SAGE1, SPANXN1, SPANXN2, SSX1, SSX2, SSX3, SSX4, SSX5, SSX7, TAF7L, TENT5D, TFDP3
